Source: Rummagene, which extracts columns of genes from supplementary tables. Genes are given as human symbols even where the study used another organism, and not in the table's order.

Genes (12): BRCA1, BRCA2, CACNA1A, CNTNAP2, COMT, DMD, DRD2, FMR1, GRIN2A, MECP2, STAT3, TP53
Column: 41598_2021_Article_94742.nxml--Gene
Caption: This analysis also identified four genes (TP53, BRCA**1**)  Gene–phenotype association for eight SFARI genes and four “NA” genesFMR1MECP2CNTNAP2GRIN2ADRD2BRCA2CACNA1ADMDCOMTTP53BRCA1STAT3

Paper: PMC8316556
